Paper: PMC9922980
Gene lists read by software from the paper's tables and supplementary files (Rummagene). Names were converted to human gene symbols, whatever the organism studied; row order is not kept.

Column: mmc4.docx-0-Gene
Genes (13): ABCG5 BCO2 CD36 CYP3A4 CYP3A5 CYP4A22 CYP4F11 GAPDH MTTP SCARB1 SLC13A2 SLC9A2 SLC9A3
